Paper: PMC12853685
Gene lists read by software from the paper's tables and supplementary files (Rummagene). Names were converted to human gene symbols, whatever the organism studied; row order is not kept.

Column: 40959_2025_426_MOESM1_ESM.docx-0-Protein; 40959_2025_426_MOESM1_ESM.docx-1-Protein
Genes (148): ABL1, ALCAM, ANPEP, ANXA1, AR, AXL, AZU1, CA9, CASP3, CCL15, CCL16, CCL2, CCL24, CCN1, CD160, CD163, CD207, CD27, CD48, CD70, CD93, CDH5, CEACAM1, CEACAM5, CHI3L1, CHIT1, CNTN1, COL1A1, CPA1, CPB1, CPE, CRNN, CSTB, CTSD, CTSV, CTSZ, CXCL13, CXCL16, DLK1, DLL1, EGF, EGFR, EPHA2, EPHB4, ERBB2, ERBB3, ERBB4, ESM1, FABP4, FADD, FAS, FASLG, FCRLB, FGFBP1, FLT4, FOLR1, FOLR3, FURIN, GDF15, GPC1, GPNMB, GRN, GZMB, GZMH, HGF, HSPG2, ICAM2, ICOSLG, IFNGR1, IGF1R, IGFBP1, IGFBP7, IL17RA, IL1R1, IL1R2, IL6, IL6R, ITGAV, ITGB2, ITGB5, KITLG, KLK11, KLK13, KLK6, LTBR, LY9, LYN, LYPD3, MB, MEPE, MIA, MMP2, MMP3, MMP9, MPO, MSLN, NECTIN4, PCSK9, PECAM1, PGLYRP1, PI3, PLAUR, PODXL, PON3, PPY, PRTN3, RARRES2, RET, RETN, RSPO3, S100A11, S100A4, SCAMP3, SCGB3A2, SDC1, SELE, SELP, SEZ6L, SFTPD, SPARC, SPON1, SPP1, TCL1A, TFF3, TFPI, TFPI2, TGFA, TGFBR2, TIMP4, TLR3, TNFRSF10C, TNFRSF11B, TNFRSF14, TNFRSF19, TNFRSF1A, TNFRSF1B, TNFRSF4, TNFRSF6B, TNFSF10, TNFSF13, TNFSF13B, TREML2, TRRAP, TXLNA, VIM, WFDC2, WIF1, XPNPEP2
